Paper: PMC8208926
Source: Rummagene, which extracts columns of genes from supplementary tables. Genes are given as human symbols even where the study used another organism, and not in the table's order.

Column: 239_2021_Article_10012.nxml--Gene; 239_2021_10012_MOESM1_ESM.xlsx-Table_S10-Online_Resource_-_Table_S10
Caption: a stochastic birth–death process using CAFE (De Bie et al. 2006; Han et al. 20**1**)  Duplication and loss in the ETCHbox genesARGFXDPRXLEUTXPARGFXTPRX1TPRX2
Genes (5): ARGFX, DPRX, LEUTX, TPRX1, TPRX2
